Paper: PMC11168764
Gene lists read by software from the paper's tables and supplementary files (Rummagene). Names were converted to human gene symbols, whatever the organism studied; row order is not kept.

Column: zsae081_suppl_supplementary_material.docx-0-PC-OLINK_of_CSF_inflammatory_markers
Genes (53): ADA CCL11 CCL13 CCL19 CCL2 CCL20 CCL23 CCL25 CCL28 CCL3 CCL4 CCL8 CD244 CD274 CD40 CD5 CD6 CD8A CDCP1 CSF1 CST5 CX3CL1 CXCL1 CXCL10 CXCL11 CXCL5 CXCL6 CXCL8 CXCL9 DNER FGF19 HGF IFNG IL10RB IL12B IL18 IL6 KITLG LIF LIFR LTA MMP10 OSM SIRT2 STAMBP TGFA TNF TNFRSF11B TNFRSF9 TNFSF10 TNFSF12 TNFSF14 VEGFA
